Paper: PMC12413422
Gene lists read by software from the paper's tables and supplementary files (Rummagene). Names were converted to human gene symbols, whatever the organism studied; row order is not kept.

Column: 10792_2025_Article_3740.nxml-Table_2-Gene
Genes (6): COL18A1, COL8A2, DPP6, KRT12, PMS2, ZNF469
